Source: Rummagene, which extracts columns of genes from supplementary tables. Genes are given as human symbols even where the study used another organism, and not in the table's order.

Genes (6): BMAL1 E2F1 GCLC GCLM NQO1 SIRT1
Column: 41420_2025_Article_2738.nxml-Table_2-Name

Paper: PMC12518861
